Paper: PMC11696577
Gene lists read by software from the paper's tables and supplementary files (Rummagene). Names were converted to human gene symbols, whatever the organism studied; row order is not kept.

Column: 41467_2024_55225_MOESM1_ESM.pdf-0-Mast-bias_signature_genes
Genes (39): CAPG TNFSF10 PRG2 S100A6 TPSAB1 BST2 CTNNBL1 S100A11 LGALS1 STXBP6 DBI IL33R CST7 TMSB10 CD44 ALDH1A1 TPSB2 APOC1 HPGDS LAPTM5 PYCARD ARMH1 MRPL52 ANXA1 CPA3 VIM TUBA1A TFRC PMP22 SAT1 PALM2AKAP2 KRT1 SRGN HDC AHNAK PEPD DHRS9 LMO4 CD52

Column: 41467_2024_55225_MOESM1_ESM.pdf-0-MKP-bias_signature_genes
Genes (35): LIMS1 MED12L COL24A1 PDLIM1 ITGA2B MMRN1 LMO2 GCSAML MFNG LAPTM4B PRKAR2B RGS18 DLK1 LTBP1 MEF2C ADRA2A F2R FLI1 PBX1 HBD STOM NFIB GNG11 FERMT3 CLDN10 MT-CYB RUNX1 MPIG6B SLC44A1 AKAP19 CD164 TGFB1 RAP1B ITGA6 GP1BB

Column: 41467_2024_55225_MOESM1_ESM.pdf-1-Genes
Genes (40): CMPK2 CAPG FAM171A1 ADAMTS3 CPA3 FOXN3 FERMT2 FXYD1 CDK15 CBFB ALDH4A1 ENPP2 ETS2 ALDH1A1 AMOT EZR EXT1 CRABP1 CD82 C3orf70 FCER1A ALS2 ENPP3 EGR1 FST ABCA1 CALB2 ETV5 AFF2 DHRS9 FOXP1 CD55 FRY ANXA2 CTNNBL1 CCNA1 CPPED1 AQP3 DDIT4 ANXA1

Column: 41467_2024_55225_MOESM1_ESM.pdf-1-Unnamed_0
Genes (40): HES1 KCNH2 LDLRAD3 ID2 PEPD NTRK1 HPGD NEDD9 LMO4 NDN LAPTM4A HS6ST1 GDF11 HS3ST1 IKZF1 KRT19 GPR141 IFNGR2 PDE4A HSPA2 KCNQ1 HOXB4 MITF PC HOXB2 IL33R LEPR MT1X IL4R GPR85 GATA2 HDC KIT MBOAT7 HOMER3 MS4A2 KRT1 MARCKSL1 MYH10 MEIS2

Column: 41467_2024_55225_MOESM1_ESM.pdf-1-Unnamed_1
Genes (40): SESN3 TOX TPSAB1 RAPGEF2 ZFP36L1 PRPSAP2 TPSD1 STXBP6 SPRED1 SLC39A11 TSC22D1 PTAFR STXBP5 TIE1 SLC40A1 PRG2 SYTL2 TP53I11 VWA5A UGCG PRDX6 RPS6KA5 TUBB3 RHOB SLC45A3 SLC8A3 SAMSN1 ZBTB20 SH2D3C SERP2 STX3 PIM1 TMSB10 TGFBR1 TPSB2 ST8SIA6 S100A11 PMP22 PHLDA2 PIK3CA
